Source: Rummagene, which extracts columns of genes from supplementary tables. Genes are given as human symbols even where the study used another organism, and not in the table's order.

Genes (13): EIF2AK2 ERBB2 FLT4 MKNK2 PIK3R5 PLK1 STK31 TRRAP TSSK1B TTN ULK4 WHR1 WNK1
Column: WJSC-9-77.nxml--Gene_symbol
Caption: of bioinformatics analysis following next-generation sequencing. The thirteen confirmed SNVs are shown in Tables **6**  Chromosome number, genome position, reference vs single-nucleotide variant, novelty vs dbSNP135, gene symbol, and mutation types of single-nucleotide variantsEIF2AK2TTNULK4TSSK1BFLT4STK19STK31TRRAPWNK1PLK1PIK3R5ERBB2MKNK2

Paper: PMC5440771
